Paper: PMC8507331
Source: Rummagene, which extracts columns of genes from supplementary tables. Genes are given as human symbols even where the study used another organism, and not in the table's order.

Column: 12935_2021_Article_2223.nxml--Gene_names
Caption: Then, predicted by the weighted ensemble similarity method (WES) [**2**]  The information of licorice’s targetsCALM1ADRA1BCA2PTPN1HTR3ACHRM3PTGS1SCN5APRSS1PRKACACHEK1PIM1PTGS2DPP4MAPK14PIK3CGARGSK3BCDK2ESR2HSP90AA1CCNA2KDM4ESCDADCY5STSESRRABMP4CBR1HTR2ANR0B1EPAS1PLAAAKR1B10CYP17A1RARAG6PDVDRUGT2B7SRD5A1RXRAPPP1CCHSD11B2ADCY1SLC10A2DUOX2DHCR7ESR1F2PPARGWEE1CES2APPLTA4HMAPTRELAACHENCOA2TOP2AKDRF10F7ODC1HSD17B1ALOX12ASIC3ALDH2HSD17B3KLF5NCOA1KCNH2TUBB1IMPDH2ERGMAP2K4ADRA1DCHRNA7RXRBCHRM5CHRM1ADRB2OPRM1OPRD1OGAITGA2BGLB1LAP3SLC5A2ACLYYARSDGAT1PRF1CCR6CYP1A2CYP1B1SLCO2A1NOS3CYP3A4GSTP1SMOSPHK1MTNR1APPARDCXCL8GRB2IGHG1NOS2CYP1A1KCNMA1
Genes (108): ACHE ACLY ADCY1 ADCY5 ADRA1B ADRA1D ADRB2 AKR1B10 ALDH2 ALOX12 APP AR ASIC3 BMP4 CA2 CALM1 CBR1 CCNA2 CCR6 CDK2 CES2 CHEK1 CHRM1 CHRM3 CHRM5 CHRNA7 CXCL8 CYP17A1 CYP1A1 CYP1A2 CYP1B1 CYP3A4 DGAT1 DHCR7 DPP4 DUOX2 EPAS1 ERG ESR1 ESR2 ESRRA F10 F2 F7 G6PD GLB1 GRB2 GSK3B GSTP1 HSD11B2 HSD17B1 HSD17B3 HSP90AA1 HTR2A HTR3A IMPDH2 ITGA2B KCNH2 KCNMA1 KDM4E KDR KLF5 LAP3 LTA4H MAP2K4 MAPK14 MAPT MTNR1A NCOA1 NCOA2 NOS2 NOS3 NR0B1 ODC1 OGA OPRD1 OPRM1 PIK3CG PIM1 PLAA PPARD PPARG PPP1CC PRF1 PRKACA PRSS1 PTGS1 PTGS2 PTPN1 RARA RELA RXRA RXRB SCD SCN5A SLC10A2 SLC5A2 SLCO2A1 SMO SPHK1 SRD5A1 STS TOP2A TUBB1 UGT2B7 VDR WEE1 YARS1
